Paper: PMC4512918
Source: Rummagene, which extracts columns of genes from supplementary tables. Genes are given as human symbols even where the study used another organism, and not in the table's order.

Column: v1.xml-Table_3-Gene
Genes (20): NAT2 GSTP1 CYP2A6 HNF4A UGT2B15 ABCB1 CYP2D6 SLC15A2 CYP2C8 CYP3A7 CYP2E1 TPMT UGT2B7 NR1I2 SLC22A1 CYP3A5 UGT2B17 ABCC2 ABCG2 UGT1A1

Column: v1.xml-Table_4-mRNA
Genes (16): DPYD SLC15A2 ABCG2 CYP3A7 SLC22A1 UGT2B15 SLCO1B1 TPMT SLC22A2 UGT2B17 ABCC2 NR1I2 CYP2B6 HNF4A CYP1A2 CYP1A1
